Paper: PMC11977240
Source: Rummagene, which extracts columns of genes from supplementary tables. Genes are given as human symbols even where the study used another organism, and not in the table's order.

Column: 41467_2025_58118_MOESM3_ESM.xlsx-SP_0_8-Gene_names
Genes (135): MRPL58, RPS15A, RPS17, MRPL45, RPL18A, RPL26L1, MRPS22, YBX3, MRPL27, MRPL9, DDX5, RPL28, ATAD3A, MRPL22, GADD45GIP1, STAU1, MRPS33, HNRNPA2B1, MRPL40, MRPL24, GRWD1, RPL37A, MRPL52, MRPS2, PRMT1, MRPS21, RPL27A, NPM1, MRPL23, RPL17, FAM120A, SNRPB, FBXW11, MRPL15, MRPS6, HNRNPA3, MRPL14, MRPS14, MRPL19, MRPL18, MRPL43, RPS11, MAGEB2, DDX3X, HNRNPA1, MRPL32, RPL21, EIF2S1, MRPL44, MRPL38, MRPL20, HNRNPU, MRPL46, HNRNPK, MRPL47, MRPS18A, MAP4, RPL35A, MRPS28, YBX1, MRPL28, RPL38, RPS12, MRPS18B, RPL9, MRPS25, MRPL39, SNRPD2, HNRNPC, DAP3, RPL15, RPL7, HNRNPA0, TRIM28, HNRNPD, NUCLEOLIN, RPS23, MRPL48, RPS10, DHX9, MRPL2, MRPL42, MRPS26, EEF1E1, MRPL13, KPNA2, MOV10, MRPL4, MRPL41, MRPS30, RPL5, MRPL34, MRPS11, MRPL3, MRPS7, MRPL30, MRPL49, STRAP, RPL12, RPL6, MRPL10, MRPS10, MRPS23, XRCC6, HNRNPDL, MRPS9, MRPL37, PTCD3, HNRNPR, RPL3, MRPL16, HNRNPAB, MRPL17, MRPS27, MRPS31, MRPS34, RPL4, RPS15, SART3, SYNCRIP, MRPL21, MRPL50, MRPS15, RPS7, ILF3, MRPS35, RPLP0, HADHA, MRPL57, MRPL53, RPS5, RPS3A, ILF2, MRPL12, MRPL1

Column: 41467_2025_58118_MOESM8_ESM.xlsx-Fig_2a-Unnamed_1
Genes (15): PC, SND1, HSPD1, TMEM63B, PTPRS, GPD2, ALDH1B1, B4GALT1, ITM2C, COX7A2, USP1, SOD2, AKAP1, GALNT2, KGD4

Column: 41467_2025_58118_MOESM8_ESM.xlsx-Fig_2c-Unnamed_1
Genes (6): GALNT2, MT-CO1, PKM, AKAP1, B4GALT1, SOD2

Column: 41467_2025_58118_MOESM8_ESM.xlsx-Fig_3d-Unnamed_1
Genes (13): RPS14, MRPL53, RTN4, HSPD1, MRPL37, GALNT2, RPS3A, ATP2A2, ATP2B1, SLC38A1, HSP90B1, B4GALT1, SOD2

Column: 41467_2025_58118_MOESM8_ESM.xlsx-Fig_3h-Unnamed_1
Genes (9): RTN4, RPS3A, ATP2A2, HSP90B1, SLC38A1, MRPL37, ATP2B1, MRPL53, USP1

Column: 41467_2025_58118_MOESM8_ESM.xlsx-Fig_5b-Unnamed_2
Genes (11): B4GALT1, GPD2, RTN4, GAPDH, ATP2A2, MRPL37, AKAP1, ATP2B1, HSPD1, SLC38A1, GALNT2

Column: 41467_2025_58118_MOESM8_ESM.xlsx-Fig_7c-Fig_7c; 41467_2025_58118_MOESM8_ESM.xlsx-Suppl_Fig_10e-Suppl_Fig_10e
Genes (10): RPS3A, PKM, HSPD1, SOD2, ATP2A2, RTN4, ATP2B1, GALNT2, HSP90B1, B4GALT1
